Paper: PMC11781527
Gene lists read by software from the paper's tables and supplementary files (Rummagene). Names were converted to human gene symbols, whatever the organism studied; row order is not kept.

Column: ijmm-55-03-05491.nxml-Table_III-Downstream_gene
Genes (12): PHF21B, JAK2, ISL2, YY1, SOX9, KLF4, E2F1, HOXC8, XPR1, HOXB5, ECE1, YAP1
